Paper: PMC9633288
Source: Rummagene, which extracts columns of genes from supplementary tables. Genes are given as human symbols even where the study used another organism, and not in the table's order.

Column: CAS-113-4005-s001.docx-1-Gene_ID
Caption: test such a possibility, we obtained data of FGFR1–4 and EGFR mRNA sequencing (Table **S1**)  Tables S1–S7  Click here for additional data file
Genes (132): COPS2, SNX21, QSER1, DNAJB13, GDF3, SIMC1, VANGL1, MAPKAP1, SAMHD1, OSBPL8, PCYT1A, RAPGEF1, SPTAN1, ZNF197, KSR2, PTHLH, APOL1, KCNH7, ELAVL2, XYLT1, FLNC, DCST1, CIMIP1, NADK, CCT8, CEP250, MPI, MED15, COL11A1, DNER, ATP6V0D1, FANK1, KIF20B, ARID1B, PIK3CB, RGS6, KLF14, OR4C46, INPPL1, CLSTN3, PLEC, CD58, SHPRH, THSD4, ACSL1, NELFB, DNMBP, SIK1, MACF1, TP53, GLT8D2, PYGO1, PRG2, ADAMTSL1, PIWIL1, VPS16, KRAS, TRIM3, FMC1-LUC7L2, DHX33, OR8G5, TTN, ACSBG2, UBE2J2, PSD3, GUCY2D, AFDN, HARS1, EHBP1L1, SERPINA3, RNF38, ARID1A, RNASE3, ZZEF1, CNGA1, SORCS3, PLCB3, PIBF1, LRRC8C, SPTA1, KMT2B, PTCHD4, KCNA2, IFT140, OR13C9, ATF6, SEMA3C, PGD, TRPC3, RBMS3, CCDC93, PIK3CA, RDH10, DYNC2H1, SLC35H1, CTNNB1, GRM8, AASS, HTRA1, PBRM1, TMEM266, VENTX, SEMA3A, USP36, LZTS2, CCNYL1, PPP1R10, EPPK1, ADISSP, MAML2, OTULIN, CPNE7, MUC16, CCDC127, SEC24D, ARHGAP26, ALDH1L1, DCHS2, OGDHL, GABPB1, ITGAV, PROC, HCFC2, PTPN11, PARP4, NUB1, GRM7, HEPHL1, SPATA17, CD52, PEG3, ZNF398

Column: CAS-113-4005-s001.docx-2-Gene_ID
Caption: test such a possibility, we obtained data of FGFR1–4 and EGFR mRNA sequencing (Table **S1**)  Tables S1–S7  Click here for additional data file
Genes (192): ZW10, SMYD3, IQCF1, ACVR1B, TAF1L, ZNF462, PCDHB3, PCSK6, KTN1, C3orf70, KATNAL2, KCNH5, SYNE2, DCBLD1, MYBPC2, TLL2, ELAVL2, PTEN, TEX15, KIF6, LRIG3, SHPRH, ZNF841, STEAP1B, ZNF14, RNF150, KMT2C, TCFL5, ERBB3, CEP162, KCTD21, HRAS, FBXL22, HSP90AB1, LCA5, AGAP2, KEL, CREBBP, BMP5, MYO1F, PTCH1, TP53, KLRB1, ATCAY, FGFR3, ZFYVE28, MS4A4A, DRD2, COL15A1, ACE, ZNF678, PRKD1, SACS, INVS, PLXNA1, OR2W3, RAPSN, COL25A1, OR5V1, ERBB2, ACTB, DYRK2, CASP14, OR2M7, PIK3CA, H2AC25, FTMT, ZNF445, NACA, PGM5, MBOAT1, PCDHGA5, PSD2, TMEM131, PATE2, ATP11B, SIN3B, FGF18, MAPK10, TNR, SUCLG2, CMKLR1, PCDHGB4, CALCOCO1, HMCN1, ZNF93, ZNF561, REG1B, PDE3A, MMS22L, NUP88, CYP4F2, FAT4, AKT1, CDKN2A, ESCO1, ENAM, NGEF, OR8D2, SPOP, NLRP12, PLCH1, LAMP3, KRAS, DEFB116, PTPRF, PTK2B, AHR, MB21D2, TMEM94, GABRB1, GBP1, CD200, TMCO4, UGT2A1, CHL1, CFAP100, ZNF423, DEDD2, VPS33B, PAPPA, FLT3, LRRC8C, LIM2, CSMD1, PRRC2A, ZFPM2, CGAS, TMPRSS11E, MAGI1, PSG9, FPR3, PTX4, H4C5, RBFOX1, KRTAP11-1, CACNA1D, XKR7, HADHB, PRUNE2, ACLY, DCAF15, MYH7, IYD, BTNL3, ZNF536, TIE1, ZNF7, OR13C4, COL5A1, TCERG1L, SRGAP1, ACAD11, NRAS, ZFHX4, MRPS9, ACD, TDP2, OR6C2, ACAD10, CHRM3, PLXNA4, TESK2, DEFB119, M1AP, OBSCN, RGS9, DSPP, MYT1L, KSR2, RERE, DNAH5, LRP2, KRT39, ITIH5, HSPH1, DSCAM, RXRA, EMC2, PEX5L, MCTP1, ATF7IP, KIFC2, PDK4, CACNA1S, PLXNA2, SSH2, NFE2L2, CACNA1I, KCNB2, GSR, ABCG8

Column: CAS-113-4005-s001.docx-5-Allele_Name_1
Caption: test such a possibility, we obtained data of FGFR1–4 and EGFR mRNA sequencing (Table **S1**)  Tables S1–S7  Click here for additional data file
Genes (185): PDGFB, TPR, PML, ESR1, TRRAP, SYNE1, PIK3CA, IRS2, ZNF521, SMAD2, ABL2, PLCG1, ATRX, ATM, STK36, NF2, NF1, LAMP1, AFF3, FLT1, NUP98, FANCA, KAT6A, EPHA7, JAK1, FAS, GNAS, SMO, ERBB2, PKHD1, RAF1, PTCH1, WAS, TET1, BCL11B, SYK, KIT, FBXW7, FLT4, TAF1L, CSMD3, NBN, THBS1, TGFBR2, IKZF1, UBR5, DST, GATA1, EPHB4, BLNK, PIK3CG, EPHA3, MET, ACVR2A, ETV1, NIN, FGFR1, AKT1, MBD1, IL21R, MYH9, HCAR1, CDH11, RUNX1, MSH6, BCL11A, SAMD9, TP53, POT1, ROS1, KDM5C, FOXP1, HSP90AB1, EP400, DNMT3A, MYH11, GRM8, SMARCB1, EPHB6, TNK2, MTOR, PIK3CD, SMARCA4, NSD1, NTRK1, SOX2, KNL1, HLF, CDH1, AR, TRIM33, CCND2, CYP2C19, CSF1R, ATR, EGFR, PTGS2, BMPR1A, PAX5, AKAP9, NFKB2, MITF, TSHR, POU5F1, MCL1, TSC2, KMT2C, EP300, PBRM1, PTPRT, BCL6, PSIP1, RECQL4, FN1, SRC, ARID1A, RALGDS, TRIP11, TCF3, IKBKB, RNF213, JAK3, PAX7, TET2, AMER1, MAP2K2, MAP2K4, TRIM24, TCF7L1, ADGRA2, ABL1, ALK, ERBB3, APC, PIK3C2B, PTPRD, BAP1, NTRK3, PAX3, NOTCH4, IGF1R, EXT2, MSH2, ERCC5, IL7R, LRP1B, AFF1, GUCY1A2, SF3B1, PMS1, MYCL, DCC, USP9X, FOXO1, PLEKHG5, SMAD4, STK11, SETD2, KAT6B, RNF2, SOX11, ITGB3, VHL, TFE3, ADAMTS20, NOTCH1, NUMA1, HSP90AA1, ITGA9, COL1A1, LIFR, NLRP1, IGF2R, ITGB2, KMT2A, RET, MAML2, MAGI1, TSC1, ADGRL3, FLT3, TCF7L2, ITGA10, CDK12, CREBBP

Column: CAS-113-4005-s001.docx-5-Gene_ID
Caption: test such a possibility, we obtained data of FGFR1–4 and EGFR mRNA sequencing (Table **S1**)  Tables S1–S7  Click here for additional data file
Genes (186): CSMD3, TSC2, PDGFB, THBS1, ATM, FN1, CDH1, JAK1, ALK, SETD2, RNF213, DNMT3A, IKBKB, IGF2R, EPHA7, JAK3, EP300, MYH9, BLNK, PLEKHG5, KAT6A, RNF2, NF2, TRIP11, PIK3CG, TRRAP, FBXW7, KMT2C, RALGDS, TRIM24, MET, PMS1, NTRK3, PBRM1, NF1, SMO, GRM8, ERBB3, ATRX, FANCA, SRC, IGF1R, IKZF1, TNK2, EPHA3, TPR, ERCC5, TSHR, NIN, SMAD2, LAMP1, PSIP1, SYK, BCL6, TGFBR2, KMT2A, ITGA9, SOX11, PTCH1, BCL11A, STK11, GATA1, MAGI1, BAP1, WAS, HSP90AA1, ETV1, ROS1, IL21R, MTOR, TP53, CYP2C19, SF3B1, HSP90AB1, PKHD1, ACVR2A, NUP98, MCL1, ITGB2, NOTCH4, GUCY1A2, MBD1, AFF3, POT1, PLCG1, TSC1, HLF, EPHB6, KDM5C, CSF1R, HCAR1, TCF7L1, MSH2, LIFR, ESR1, DST, TET2, NTRK1, MYCL, IL7R, NFKB2, EPHB4, LRP1B, FOXP1, ADGRA2, PTPRD, CDH11, RAF1, KAT6B, MSH6, NOTCH1, ABL2, ATR, PIK3CA, ADAMTS20, GNAS, CREBBP, DCC, FOXO1, MAP2K2, PAX3, TET1, RUNX1, SAMD9, ZNF521, VHL, MITF, SMARCB1, PTPRT, TAF1L, PTGS2, BMPR1A, IRS2, SMARCA4, TCF3, MAP2K4, AKT1, NUMA1, ADGRL3, AR, PAX7, CCND2, PML, SYNE1, USP9X, PIK3C2B, KNL1, NSD1, APC, TCF7L2, ABL1, TRIM33, EGFR, ITGB3, TFE3, UBR5, SOX2, MYH11, EXT2, PIK3CD, ARID1A, FLT4, FGFR1, AKAP9, STK36, ERBB2, AFF1, NCOA2, NBN, POU5F1, AMER1, FLT3, SMAD4, FAS, EP400, PAX5, NLRP1, MAML2, KIT, COL1A1, RECQL4, RET, CDK12, FLT1, BCL11B, ITGA10

Column: CAS-113-4005-s001.docx-6-Gene_ID
Caption: test such a possibility, we obtained data of FGFR1–4 and EGFR mRNA sequencing (Table **S1**)  Tables S1–S7  Click here for additional data file
Genes (7): APC, PTEN, FBXW7, ERBB2, PDGFRA, TP53, PIK3CA

Column: CAS-113-4005-s001.docx-7-Gene_ID
Caption: test such a possibility, we obtained data of FGFR1–4 and EGFR mRNA sequencing (Table **S1**)  Tables S1–S7  Click here for additional data file
Genes (10): UBR5, PTPRD, CARD11, TNFRSF14, MYB, CCNE1, PRKAR1A, APC, TP53, FBXW7

Column: CAS-113-4005-s001.docx-8-409_genes
Caption: test such a possibility, we obtained data of FGFR1–4 and EGFR mRNA sequencing (Table **S1**)  Tables S1–S7  Click here for additional data file
Genes (50): IDH1, ATM, PDGFRA, JAK2, SMARCB1, EGFR, CTNNB1, CDH1, TP53, HNF1A, IDH2, MPL, ERBB4, PIK3CA, NPM1, FBXW7, EZH2, BRAF, CDKN2A, SMO, AKT1, NRAS, RET, GNA11, HRAS, FGFR2, VHL, MET, NOTCH1, ERBB2, SRC, CSF1R, APC, FLT3, GNAQ, PTEN, KDR, KIT, ABL1, FGFR3, PTPN11, RB1, FGFR1, ALK, MLH1, GNAS, KRAS, JAK3, STK11, SMAD4

Column: CAS-113-4005-s001.docx-8-409_genes_1
Caption: test such a possibility, we obtained data of FGFR1–4 and EGFR mRNA sequencing (Table **S1**)  Tables S1–S7  Click here for additional data file
Genes (50): CCND1, AFF1, AFF3, BCL9, BIRC3, BMPR1A, ATR, BCL2L1, BCL3, AR, BCL2, AURKB, ATRX, ACVR2A, BTK, CD79A, BLNK, ARID2, BCL6, CCNE1, AURKA, BIRC2, CD79B, AURKC, BCL2L2, CCND2, BCL11B, BUB1B, BRIP1, BRD3, ASXL1, ARNT, BCL11A, BCR, ADGRB3, ATF1, CBL, ABL2, ARID1A, ADAMTS20, BAP1, AKAP9, BCL10, AXL, BLM, BIRC5, AKT3, KNL1, AKT2, CARD11

Column: CAS-113-4005-s001.docx-8-409_genes_2
Caption: test such a possibility, we obtained data of FGFR1–4 and EGFR mRNA sequencing (Table **S1**)  Tables S1–S7  Click here for additional data file
Genes (50): CDH5, CREB1, CDH2, DAXX, CHEK1, CREBBP, EPHA3, CTNNA1, CRBN, DDB2, DDR2, CDH20, ERBB3, EP300, CDK8, CDK12, DST, CSMD3, CRKL, CDK4, EPHB4, CIC, CEBPA, DDIT3, CDKN2C, EPHA7, DICER1, DPYD, CYP2D6, CYLD, EML4, CMPK1, COL1A1, CDC73, EPHB1, DNMT3A, ERCC2, CHEK2, EPHB6, CRTC1, DCC, EP400, CDKN2B, DEK, CDH11, ERCC1, CDK6, CKS1B, CYP2C19, ERCC3

Column: CAS-113-4005-s001.docx-8-409_genes_3
Caption: test such a possibility, we obtained data of FGFR1–4 and EGFR mRNA sequencing (Table **S1**)  Tables S1–S7  Click here for additional data file
Genes (50): HLF, FZR1, G6PD, GRM8, HIF1A, FAS, ETV1, ERG, FH, CILK1, FGFR4, GATA2, EXT2, HOOK3, GDNF, FLT4, IGF2, FANCD2, ETV4, IGF2R, IGF1R, IKZF1, FOXP1, FANCF, FOXP4, FOXL2, FANCC, HSP90AB1, GATA1, FLT1, HCAR1, FLI1, FANCA, FN1, ESR1, ADGRA2, FANCG, FLCN, FOXO1, GUCY1A2, IKBKB, ETS1, HSP90AA1, FOXO3, IKBKE, ERCC5, EXT1, GATA3, ERCC4, AMER1

Column: CAS-113-4005-s001.docx-8-409_genes_4
Caption: test such a possibility, we obtained data of FGFR1–4 and EGFR mRNA sequencing (Table **S1**)  Tables S1–S7  Click here for additional data file
Genes (49): IRS2, KDM6A, LTF, MDM4, MARK1, MALT1, KEAP1, KMT2C, LAMP1, LCK, MAP2K1, IRF4, ITGA10, MDM2, KDM5C, MAFB, MAP2K2, MAML2, ING4, IL7R, MAF, KLF6, KAT6A, JAK1, MEN1, LIFR, MAGEA1, MARK4, MITF, IL21R, LTK, MBD1, ITGA9, MAPK1, MAPK8, MCL1, JUN, IL6ST, ITGB2, MAP2K4, ADGRL3, KAT6B, MAP3K7, MAGI1, ITGB3, LPP, LRP1B, IL2, KMT2A

Column: CAS-113-4005-s001.docx-8-409_genes_5
Caption: test such a possibility, we obtained data of FGFR1–4 and EGFR mRNA sequencing (Table **S1**)  Tables S1–S7  Click here for additional data file
Genes (50): MYCL, MUTYH, NFKB2, NSD1, PALB2, MSH6, MN1, NBN, NF1, MYC, PBRM1, NUMA1, NTRK3, PAX7, NOTCH4, NFE2L2, NCOA2, MSH2, MTR, MLLT10, PDGFRB, NUP98, NUP214, PDGFB, PDE4DIP, MYD88, PARP1, MRE11, NLRP1, NKX2-1, PBX1, NTRK1, MYB, NIN, MYH11, NF2, PAK3, PAX3, MTRR, MUC1, NFKB1, NOTCH2, MYH9, MYCN, MTOR, NCOA4, NCOA1, PAX5, PAX8, MMP2

Column: CAS-113-4005-s001.docx-8-409_genes_6
Caption: test such a possibility, we obtained data of FGFR1–4 and EGFR mRNA sequencing (Table **S1**)  Tables S1–S7  Click here for additional data file
Genes (50): REL, PIK3CB, PTPRT, PPARG, RAF1, PMS1, PKHD1, RECQL4, PTGS2, ROS1, PER1, RUNX1T1, PTPRD, POT1, PIK3C2B, RAD50, SBDS, SDHB, RNF2, SAMD9, PML, PSIP1, PIK3CD, PRKDC, SDHC, RHOH, PLAG1, PIK3R1, PPP2R1A, PLCG1, POU5F1, PRKAR1A, PIK3R2, RNASEL, RUNX1, PRDM1, PLEKHG5, PMS2, PTCH1, PIK3CG, PGAP3, RARA, RPS6KA2, PHOX2B, RNF213, RALGDS, RRM1, PIM1, SDHA, SDHD

Column: CAS-113-4005-s001.docx-8-409_genes_7
Caption: test such a possibility, we obtained data of FGFR1–4 and EGFR mRNA sequencing (Table **S1**)  Tables S1–S7  Click here for additional data file
Genes (50): TAF1, TAL1, SMUG1, TAF1L, SETD2, WAS, TRIM24, TCL1A, TSC1, TCF12, UGT1A1, TOP1, SSX1, THBS1, TCF7L2, UBR5, TLX1, SUFU, SMARCA4, SH2D1A, SF3B1, TGM7, SOX11, TNFAIP3, TRIP11, TGFBR2, TSC2, TCF7L1, SOX2, SOCS1, TBX22, USP9X, TRIM33, SYNE1, SYK, TET1, TNFRSF14, TIMP3, SGK1, TRRAP, TNK2, TPR, TET2, STK36, SMAD2, TSHR, TLR4, SEPTIN9, TCF3, TFE3

Column: CAS-113-4005-s001.docx-8-409_genes_8
Caption: test such a possibility, we obtained data of FGFR1–4 and EGFR mRNA sequencing (Table **S1**)  Tables S1–S7  Click here for additional data file
Genes (9): XPC, XPO1, ZNF384, ZNF521, WRN, XRCC2, XPA, WT1, NSD2
